Paper: PMC5845728
Gene lists read by software from the paper's tables and supplementary files (Rummagene). Names were converted to human gene symbols, whatever the organism studied; row order is not kept.

Column: table_2.xlsx-Foglio1-Unnamed_4
Caption: Click here for additional data file
Genes (314): ADAM2, ADAR, ADCY9, AEN, AFG1L, AKAP6, AKT2, ALG6, ALG9, ANOS1, AOAH, AP2A2, APAF1, APOL1, ARFGEF1, ARID5B, ATP5F1D, ATP5MF, ATP6AP1, ATRAID, B3GALNT2, BACH2, BATF3, BBS7, BBS9, BCL2, BCL7C, BLOC1S1, BRF2, BSG, C11orf24, C1orf174, C3orf18, CAMK2D, CAPN7, CBR3, CCDC125, CCND3, CCNE1, CCR2, CD1C, CD274, CD38, CD7, CD79B, CEP162, CEP43, CFH, CH25H, CHMP6, CHTF8, CIB1, CKS2, CLEC10A, CLEC2L, CLTB, CMPK2, CMTM7, CNP, CNPPD1, COMMD7, COPE, COTL1, COX6A1, COX8A, CR2, CRTC3, CRYBG3, CST3, CTSC, CUEDC2, CUL3, CXCL10, CXCL11, CXCR5, CXCR6, CYB561A3, CYB5R2, CYBC1, CYP4F22, DACT1, DAZL, DBT, DCXR, DES, DHX58, DNAI4, DND1, DRC9, EDN1, EIF5A, EMCN, EPSTI1, ERCC1, F11, FAM111B, FAR1, FAU, FBXO6, FCER2, FCGR3A, FERMT3, FEZ2, FIBP, FKBP7, FLOT2, FMO5, FOXP3, GABBR2, GALK2, GCH1, GET3, GLRX2, GMCL1, GNB2, GOLGB1, GOLIM4, GOLPH3L, GPA33, GPATCH11, GPI, GSDMD, GSTA2, GTF2H2, H2AC11, H4C12, HES1, HEXB, HLA-A, HLA-B, HLA-E, HLA-G, HMGA1, HOXC9, ICAM2, IDH2, IFI35, IFI6, IFIH1, IFIT1, IFIT2, IFIT3, IFIT5, IFITM3, IFT27, IL18BP, IL4R, IMPA1, IRF1, IRF9, ISG15, ISG20, ITGB3BP, ITLN1, JPT1, KBTBD8, KCNA10, KDM5A, KLF2, KLF9, KMT5B, KRIT1, L3MBTL4, LAIR2, LAMP3, LAT, LGALS9, LGALS9B, LRRC37A2, LST1, LTA, LY6E, MAP2K6, MAP4K2, MAPKAPK3, MCEE, MCRS1, ME1, MEA1, MICAL2, MICU2, MPZL3, MRPL12, MRPL43, MRPS18B, MS4A4E, MT1X, MT2A, MTFR1, MYC, MYD88, MYL6, NANOG, NAPA, NBPF12, NDUFA7, NDUFB11, NDUFS7, NEBL, NECAP2, NKTR, NOL6, NSMCE2, NT5C3A, NUCB1, NUDT9, NUTM2E, OAS1, OAS3, OASL, PCCB, PCGF5, PFKL, PFN1, PIM1, PIM2, PIR, PLAAT4, POLD2, POLD4, POLDIP2, POLE4, POLI, PPDPF, PPM1N, PRKCE, PRMT2IP, PROCA1, PRRG1, PSENEN, PSMB9, PSMC4, PSME1, PTGER4, PTPRK, PVALB, RAB43, RABGGTA, RAC2, RETREG2, RHOC, RIOX2, RNF187, RNH1, RSAD2, RTN2, RUNX2, SACM1L, SARAF, SBNO2, SELENOM, SELENOW, SF3B4, SIGLEC10, SIGMAR1, SLC2A6, SLC38A9, SLC46A2, SLC60A2, SLC71A1, SLF2, SLFN11, SLFN12, STARD3, STAT1, STAT2, STEAP1B, STRADB, STXBP3, SUMO3, SYNGR2, TAF10, TANC2, TAP1, TAS2R13, TCF7L2, TCL1A, TEX35, THG1L, TIAL1, TIAM2, TIMM50, TMED3, TMEM120A, TPI1, TRAF2, TRAPPC13, TREML2, TRIM33, TRIM77, TSPAN14, TSPAN18, TUBA1C, UBA1, UBALD2, UBASH3B, UBE2J1, UBE2L6, UQCRC1, USF3, USP49, VAMP5, VAT1, VPS13B, VPS28, XAF1, YPEL2, ZC4H2, ZIK1, ZKSCAN2, ZNF28, ZNF502, ZNF888, ZNRD2

Column: table_1.xlsx-Foglio1-Unnamed_3
Caption: Click here for additional data file
Genes (593): ABHD14A, ABHD14B, ACER2, ACOT7, ADAR, ADCY7, ADD2, ADIPOR1, ADRM1, AEN, AGPAT2, AKAP19, AKAP6, AKT2, ALG14, ALOX12, ANKS1B, ANO6, ANXA6, AP1M1, APEX1, APH1A, APRT, ARHGAP45, ARHGAP6, ARID5B, ARL2BP, ARMC3, ARMCX6, ARMH2, ARSA, ATP6V0E2, ATRAID, B3GAT1, BACH2, BAD, BAZ2B, BCL11B, BCL2, BCL2L1, BCL2L13, BCLAF3, BET1L, BEX3, BLK, BLOC1S1, BMP6, BRF2, BROX, BSCL2, BTD, BTLA, C11orf24, C11orf65, C11orf71, C12orf42, C15orf40, C1QTNF3, C1orf162, CABP5, CAPN1, CARD8, CAVIN2, CBX4, CCDC92, CCND3, CD151, CD200, CD38, CD58, CD7, CD72, CD79A, CD79B, CD81, CD8B2, CDC50B, CDCA7L, CDCP1, CDK4, CDKL1, CEP41, CHTF8, CIB1, CLEC7A, CLTB, CLXN, CMTM5, CMTM7, CNOT4, CNOT7, CNPPD1, CNTNAP3, COL19A1, COMMD9, COPE, COPS9, COQ8B, CORO2B, COX5B, COX6A1, COX8A, CPNE5, CRELD2, CRTC3, CST3, CTCFL, CTDSPL, CUEDC2, CUL3, CXCL10, CXCR5, CXCR6, CXXC1, CXXC5, CYB5R3, CYC1, CYS1, DAB2, DCAKD, DCP1B, DCTPP1, DCXR, DEAF1, DENND5B, DFFA, DIPK1A, DMAC2, DMTN, DMXL2, DNAJC30, DNAJC4, DNPEP, DNPH1, DOCK5, DPP7, DPYSL4, DTX1, DUS1L, E2F4, E2F7, EEIG1, EFEMP2, EFHC2, EHD3, EIF2A, EIF2AK1, ENTPD6, ERCC1, ESYT2, FAM111B, FAM117A, FAM177B, FAM53B, FAM89B, FAM91A1, FAR1, FAU, FAXDC2, FBXO33, FBXO6, FBXW5, FCER2, FCMR, FCRL1, FCRL2, FERMT3, FEZ2, FKBP5, FLT3LG, FMNL3, FOLR2, FOXO1, FOXP1, FXYD7, G6PC3, GGA2, GMPR, GNAS, GNAZ, GNB5, GNG7, GORASP1, GPAA1, GPBP1L1, GPCPD1, GPS1, GPX1, GRAP2, GRB14, GRK6, GSN, GTPBP2, GUCD1, GUK1, GYPC, GZMK, H1-10, H2AC11, H2AC13, H2AC15, H2BC12L, H2BC9, H3C10, H4C11, H4C12, H6PD, HAGH, HCST, HEXB, HIP1R, HK1, HLA-DOB, HLA-DPB1, HLA-DRB1, HLA-DRB5, HLA-E, HLA-G, HMGA1, HMGN4, HNRNPA0, HYOU1, ICAM2, IDH2, IDH3G, IFI6, IGF2BP2, IGFLR1, IHH, IKZF1, IL18BP, IL18RAP, IL2RA, IL4R, IRF9, ISG20, ISYNA1, ITGB3, ITGB7, JADE2, JAK3, JMJD4, JMJD8, KCMF1, KCNH8, KCNQ5, KLF2, KLF3, KLF7, KLF8, KLF9, KLHDC3, KPNA5, KRTAP5-2, KXD1, L3MBTL4, LAIR1, LAIR2, LAMC1, LAMP1, LAMTOR1, LAT, LBH, LETM1, LGALS12, LHPP, LIPE, LMBRD1, LMF2, LSM10, LSR, LTB, LY6E, MAP2K7, MAP4K2, MAX, MBNL3, MCU, MDH2, MEA1, MEF2C, MEPCE, METTL26, MFF, MFNG, MFSD12, MGAT1, MGAT5, MIF, MIF4GD, MLLT10, MLXIP, MMD, MOB2, MOSPD2, MPI, MPIG6B, MPZL3, MRPL12, MRPL24, MRPL40, MRPL43, MRPS11, MRPS16, MRPS18A, MRPS18B, MS4A1, MTRF1, MTURN, MYC, MYD88, MYDGF, MYL5, MZT2B, NANOGP8, NAXE, NCAPH2, NCK2, NDFIP1, NDUFB11, NDUFS7, NEMF, NETO1, NFATC1, NIPSNAP1, NIPSNAP2, NME4, NME8, NOB1, NOL6, NRGN, NSMCE1, NT5C3A, NT5DC2, NTPCR, NUCLEOLIN, OAS1, OGFOD3, OR2A4, OR52H1, OR52N4, ORAI1, ORAI2, OSBP2, OST4, P2RX5, P2RY8, P4HB, P4HTM, PALM2AKAP2, PAQR8, PARP1, PARP3, PATZ1, PAWR, PAX5, PCDH9, PCGF5, PCYT1B, PDCD2, PDGFA, PDIA4, PDK2, PDZK1IP1, PEBP1, PFKFB2, PFKL, PFN1, PGAP2, PGRMC1, PHGDH, PIGT, PIK3IP1, PIM1, PIP5K1C, PITPNM2, PKIG, PKM, PKN2, PLEKHA1, PLPP5, POLD4, POLDIP3, POLH, POLI, POLR2L, POLR3H, PORCN, PPDPF, PPP1R12C, PPP1R2, PRDM4, PRDX5, PRICKLE1, PRKCA, PRKCE, PRMT5, PRRC2A, PRUNE1, PSIP1, PSMB9, PTGDR2, PTPRCAP, PTPRK, PVALB, PYGO2, R3HCC1, RAB30, RAB35, RAB43, RAB7A, RANBP1, RASGRP2, RBCK1, RBM15B, RBM38, RETREG2, RETREG3, RHNO1, RHOF, RNF126, RNF157, RNF220, RNF24, RNF38, RNF4, RNPEPL1, RPLP0, RPS19BP1, RPS25, RPS6KA6, RPS6KB2, RRBP1, SAT2, SCAMP2, SCN3A, SEC31A, SELENOM, SELP, SERAC1, SERF2, SESN3, SF3B4, SH3BGRL2, SH3GLB2, SHARPIN, SHFL, SHMT2, SIAH2, SIGMAR1, SIT1, SLC10A3, SLC25A1, SLC25A23, SLC2A1, SLC2A5, SLC35D4, SLC38A5, SLC38A9, SLC39A4, SLC50A1, SLC6A16, SLC7A1, SLFN12, SMARCB1, SMIM10L1, SMIM12, SNX22, SPARC, SPSB1, SPX, SRM, SRSF8, SSR4, SSRP1, ST6GAL1, STAP1, STAT2, STEAP1B, STRADB, STXBP3, SUMO3, SVIP, SWT1, SYDE2, SYNGR1, SYNPO, SYVN1, TAF10, TAF4B, TAL1, TAP2, TBC1D10C, TBC1D12, TBC1D9B, TBXA2R, TCEA3, TCF3, TCL1A, TCTA, TESPA1, TEX261, THAP11, THAP7, THEM5, TIMM50, TINF2, TLE1, TLE5, TMCO4, TMED1, TMED3, TMED9, TMEM222, TMEM238, TMEM248, TMEM255A, TMEM259, TMUB1, TNFSF14, TPD52, TPI1, TPRA1, TRADD, TRAK2, TRAP1, TRIM35, TRIM58, TRIR, TRO, TSEN15, TSEN54, TSPAN13, TSPAN14, TSPAN18, TSPAN3, TSPAN33, TSPO, TUBA4A, TUBB1, TUSC2, TXNDC5, TXNL4B, U2AF2, UACA, UBA1, UBE2M, UBR2, UBXN6, UCP2, UCP3, UQCRC1, URI1, UROD, USE1, USF3, USP5, UXT, VAC14, VAT1, VN1R1, VNN2, VOPP1, VPREB3, VPS28, VPS51, VSIG1, WDFY3, YDJC, YIF1B, YPEL2, ZBTB16, ZBTB24, ZBTB4, ZC2HC1B, ZC4H2, ZFAND2B, ZFPL1, ZHX3, ZIK1, ZMAT3, ZMAT5, ZMYM2, ZNF275, ZNF276, ZNF318, ZNF491, ZNF506, ZNF511, ZNF532, ZNF638, ZNF664, ZNF821

Column: fimmu-09-00449.nxml--Gene_symbol
Caption: samples shows that they reflects the gene modulation observed in lSSC samples (see Table **4**)  Selection of modulated genes in diffuse SSc patients versus healthy controlsAENBCL2BCL7CSTAT1TIMM50TRAF2HES1CKS2CUL3CCND3MYCAKT2PIM1GPIMYD88FIBPCXCL10CXCL11CXCR5FCGR1BFCGR3ALATPTGER4CD79BCR2FOXP3HLA-AHLA-BHLA-EHLA-GIGHV3-66IGHV4-61IL4RLST1RSAD2TAP1CIB1HN1KRIT1EDN1BSGCST3ADAM2ADARIFI35IFI6IFIT1IFIT2IFIT3IFITM3IRF1IRF9ISG15ISG20OAS1DBNLMAPKAPK3RAC2RHOCSUMO3CCNE1CCR2STAT2PSME1PSMB9PSME2DACT1TCF7L2TPI1PFKLARID5BMAP2K6PRKCE
Genes (70): ADAM2, ADAR, AEN, AKT2, ARID5B, BCL2, BCL7C, BSG, CCND3, CCNE1, CCR2, CD79B, CIB1, CKS2, CR2, CST3, CUL3, CXCL10, CXCL11, CXCR5, DACT1, DBNL, EDN1, FCGR3A, FIBP, FOXP3, GPI, HES1, HLA-A, HLA-B, HLA-E, HLA-G, IFI35, IFI6, IFIT1, IFIT2, IFIT3, IFITM3, IL4R, IRF1, IRF9, ISG15, ISG20, JPT1, KRIT1, LAT, LST1, MAP2K6, MAPKAPK3, MYC, MYD88, OAS1, PFKL, PIM1, PRKCE, PSMB9, PSME1, PSME2, PTGER4, RAC2, RHOC, RSAD2, STAT1, STAT2, SUMO3, TAP1, TCF7L2, TIMM50, TPI1, TRAF2
